Paper: PMC8102833
Gene lists read by software from the paper's tables and supplementary files (Rummagene). Names were converted to human gene symbols, whatever the organism studied; row order is not kept.

Column: fgene-12-660428.nxml--Gene_symbol
Caption: **Table 5**  United Arab Emirates specific variants with high and medium functional impact severitySPENESPNNRP2ZNF717MUC6MUC16STAG2ARSDANKRD23ACADLLTBP1WDR35MCM6GDF7DCLK2GPR151ZSCAN21FAM220AAPOA4ACDGNAO1CASC3KDM6BZNF28BTBD2TAF4
Genes (26): MUC6 GDF7 NRP2 ACD ZNF28 CASC3 ZSCAN21 SPEN ACADL STAG2 DCLK2 APOA4 BTBD2 WDR35 TAF4 FAM220A KDM6B LTBP1 ZNF717 ANKRD23 ARSD GNAO1 MUC16 ESPN MCM6 GPR151
